Paper: PMC9192778
Gene lists read by software from the paper's tables and supplementary files (Rummagene). Names were converted to human gene symbols, whatever the organism studied; row order is not kept.

Column: 41467_2022_30573_MOESM3_ESM.xlsx-E1-E2_Pure_vs_Not_Pure_DCIS-Symbol
Caption: (DEGs). Taking the 53 genes with an Adj. P value < 0.00001, we used STRING**2**  Supplementary Data 2
Genes (299): ABCA2 ABRACL ACOX2 ACP5 ADCY5 ADGRG1 ADGRG6 ADM2 AGRN AKAP17A ALDH4A1 ANKRD22 ANKRD52 ANXA9 APOOL APPBP2 AREG ARFGEF3 ARHGAP32 ARHGAP5 ARL8A ARMCX1 ARPC1B ARPC2 ATP2A2 ATP2C2 ATP6V1E1 ATP6V1G1 BEX3 BIK BLNK BSPRY BZW1 C1R C1S CACFD1 CAMK2N1 CAMP CAPN13 CAPS CCDC160 CD164 CD46 CDCP1 CDKN1A CEACAM6 CELSR3 CHMP4C CLEC2B CLTC CLU CMTM6 COLEC12 COMT CORO2A CRISP3 CSPG4 CTDNEP1 CTXN1 CXCL14 CYB561 CYBRD1 CYFIP1 CYRIB DBNDD1 DCAF7 DCN DDX5 DKK1 DMPK DNAJA4 DNAJC10 DNAJC22 DOCK8 DPT DUSP5 DUSP6 ECE1 EFNA5 EIF4EBP1 ELL3 ELN ENC1 ENPP1 EPHA1 EPN3 ERBB2 ERGIC1 ERP27 ESPN ETNK2 FAM110C FAM174B FAM178B FBXO41 FN1 FNDC10 FOXP4 FUCA2 G6PD GALNT6 GGCT GPD1L GPR107 GPX2 GRB7 GSDMB GSR GYPC HEATR6 HEBP2 HK2 HMMR HOXC10 HOXC11 HOXC13 HSPH1 HYAL2 ID4 IDH1 IGSF8 IL13RA1 IL6ST INAVA INF2 IQANK1 IRS2 ISYNA1 ITGA2 ITGA3 ITGB6 KAT8 KCNK1 KCNMA1 KIAA0930 KMO L1CAM LAD1 LAMP2 LGALS8 LIMD1 LOC102724023 LRATD2 LRP11 LRRC1 LRRC10B MAB21L4 MAPKAPK3 MARCKS MARVELD3 MBNL3 METRN MFSD2A MGAT4A MIEN1 MISP MKRN2OS MMP15 MNX1 MST1R MT1E MT2A MTRR MYEOV MYO5C MZB1 N4BP3 NACC2 NANS NAV1 NDRG2 NEK6 NFIX NHSL1 NIBAN2 NIPA2 NQO1 NR1H3 NRIP1 NXPH4 ONECUT2 ORMDL3 P2RY2 PCSK1N PFDN2 PGAP3 PHLDA2 PIGM PITX1 PLA2G10 PLXNB2 PNMT PPP2R3A PRC1 PROM2 PRPF8 PSMD3 PTGER3 PTK6 PTPN3 PTTG1 RAB11A RAB11FIP1 RAB15 RABL6 RDH10 RET RHPN1 RNPEP RPN2 RPS6KB1 RRM2 RSBN1 RXRA S100A7 S100A8 S100A9 S100P SACK1A SAPCD2 SBSPON SCARA3 SDC1 SEC23B SELENOM SEMA3E SERPING1 SETBP1 SFRP1 SGCD SH3BP2 SH3GLB2 SHISA5 SIDT1 SLC12A2 SLC16A2 SLC25A1 SLC29A1 SLC2A10 SLC44A4 SLC4A8 SLC5A6 SLURP1 SMARCD2 SOX11 SP6 SPARCL1 SPOPL SPRING1 SRD5A3 STARD3 STT3B STX7 SULF2 SURF4 SUSD2 SYAP1 TACO1 TANC2 TBC1D30 TBX1 TCAP TGFBR3 THBS1 THRSP TIMM17A TMBIM6 TMC6 TMEM132A TMEM165 TMEM184A TMEM40 TMEM45A TMPRSS4 TNC TP53INP2 TPD52L1 TRIB2 TSPAN15 TSPAN9 TXN UBE2C UBE2L3 UHMK1 UHRF1 VAX2 VEGFA VMP1 VNN2 VTA1 WASHC5 WSB2 YPEL2 YWHAB ZBTB38 ZDHHC3 ZFP57 ZIC2 ZMYND8

Column: 41467_2022_30573_MOESM3_ESM.xlsx-E2-L1_Pure_vs_Not_Pure_DCIS-Symbol
Caption: (DEGs). Taking the 53 genes with an Adj. P value < 0.00001, we used STRING**2**  Supplementary Data 2
Genes (200): ABCC3 ADAP1 ADCY5 ADGRG1 ADRA2C AGR2 ALDH3B2 ALDH4A1 ANOS1 ANXA6 ANXA9 APPBP2 ARHGAP32 ASH1L ATG101 ATP7B ATRNL1 B3GNT8 BAG1 C9orf152 CA12 CACFD1 CAMK2N1 CAVIN1 CCT3 CDCP1 CEP350 CERS6 CITED2 CLEC3A CLK2 CLSTN2 CLTC CNDP2 CNIH1 COL27A1 COQ8A COX7A2 CRYAB CXXC5 CYB561 CYB5A DCPH1 DDAH2 DGCR2 DHX40 DUSP5 EEIG1 EFNA1 EPN3 ERP27 ESPN ETHE1 FAM107B FAM110C FAM174B FAM241A FBP1 FBXO41 FOXO6 FOXP4 FUCA2 GDE1 GDPD1 GFRA1 GMFB HEATR6 HES6 HGD HNRNPU HOXC10 HS6ST1 HSPA4 IFI16 INPP5J ISCU ISG20L2 ITGB6 ITPR1 ITPR2 KCNJ8 KCNK1 KIFAP3 KITLG LAMC1 LIMA1 LMNA LMX1B LRRC1 LSM1 LYPD6B MAD2L1BP MAP7 MCF2L MDM4 METRN METTL25B MGAT4A MGP MIEN1 MISP MRPS23 MSI2 MT1E N4BP3 NAPA NDUFB2 NDUFS5 NECTIN2 NFKBIA NHERF1 NICOL1 NUCKS1 OGFRL1 ORMDL3 PAWR PCBP2 PEX6 PGGHG PIGT PISD PLCD4 PLPP5 PLS1 PNRC1 PPP1R3C PRCC PROM2 PRRC2C PRXL2B PTPA PTPN14 PTRH2 RAB11FIP4 RAB17 RAB27B RASSF8 RBMS1 RHOC RHOH RNF43 RNFT1 RPS6KB1 RSRP1 SAMD11 SCNN1A SCPEP1 SEMA3F SERINC1 SERPING1 SH3GLB2 SIDT1 SLC16A2 SLC1A4 SLC27A2 SLC30A8 SLC38A1 SLC44A4 SMG8 SPINT1 SPOPL SPRING1 SPRYD3 STARD3 STT3B SYTL2 TANC2 TAT THEM4 TIMM23 TIPE3 TMBIM6 TMEM127 TMEM185B TMX1 TPD52L1 TRIM37 TSPAN1 TSPAN12 TSPYL1 TST TUBD1 UBE2F UBE2N UBXN10 USP32 VAPA VMP1 VTA1 WASHC5 WBP11 WFS1 YPEL2 YY1AP1 ZBTB18 ZFP36L2 ZMYND8 ZNF385A ZNF664 ZNF703

Column: 41467_2022_30573_MOESM3_ESM.xlsx-L1-L2_Pure_vs_Not_Pure_DCIS-Symbol
Caption: (DEGs). Taking the 53 genes with an Adj. P value < 0.00001, we used STRING**2**  Supplementary Data 2
Genes (89): ADCY5 ADGRG1 AIF1L ALDH3B2 ALDOA AMFR APPBP2 ASH1L BAHCC1 BCAM BST2 CALM3 CDK18 CDKN2A CEP350 CHAD CLEC3A CLIC6 CLSTN2 CLTC COMT COPE COPRS CYBA DNAH14 DNPH1 DOCK8 ECE1 EPN3 FAM107B FAM20B FUCA2 G6PC3 GRINA HES6 HSPA4 IDH3B ITGB6 KCNJ8 KMT2C LAPTM4B LGALS3BP LYPD6B MGP MIA3 MISP MSI2 MT1G MT2A MZT2A N4BP3 NAPA NECTIN2 NET1 NUCKS1 P4HB PIGT PLCD4 PNPO PRDM4 PROM2 PRRC2C RAD51C RASSF8 RBM34 RHOC RNF43 RO60 SCRN1 SEPTIN9 SKA2 SMAGP SMIM3 SPATA20 SPINT1 SRC SULT2B1 SUPT4H1 TCEAL9 TMBIM1 TMEM106C TMT1A UBE2F UBE2N USP33 VMP1 ZBTB18 ZKSCAN1 ZNF281

Column: 41467_2022_30573_MOESM3_ESM.xlsx-Low_risk_Pure_vs_Not_Pure-Symbol
Caption: (DEGs). Taking the 53 genes with an Adj. P value < 0.00001, we used STRING**2**  Supplementary Data 2
Genes (249): ABCA12 ABCC12 ABRACL ACOX2 ACP1 ACTG1 ADGRG1 ALDH18A1 ALDH4A1 ALOX15B ANAPC11 ANXA11 APPBP2 APPL1 ARFGEF1 ARL8B ARMC1 ARRDC1 ARSD ASAH1 ASPNAT ASRGL1 ATP6AP2 ATP6V1C1 ATP6V1E1 ATP6V1G1 ATP6V1H AZI2 BIK BRK1 C8orf33 CAPN8 CASC3 CAT CCDC28A CCSER2 CD46 CD99 CDCP1 CDH26 CDKN1A CDR2 CEP350 CHI3L2 CHMP4C CHMP5 CILK1 CKMT1A CLTC CMC1 CMTM6 CNDP2 CNFN CNP COA3 COXFA4 CPA4 CPNE3 CREB3L4 CSNK1E CTNNB1 CYRIB DAZAP2 DCPH1 DDAH2 DEFB1 DHX40 DNAH14 DPM1 DPY19L4 DQX1 ECE1 EFNA5 EFS EIF3H EIF4G2 ELOC ENAH EPRS1 FAM20B FAM50A FAM91A1 FASN FOSL2 FRMD4A GAA GABRB3 GATA2 GNS GPD1L GRINA H1-2 H3-3B HACD3 HDAC11 HDLBP HENMT1 HIGD1A HSP90AB1 HSPE1 HSPH1 IFRD1 IGSF8 INTS7 IQSEC1 ISCU ISG20L2 ITGB5 ITM2B KAT8 KCNN4 KCTD6 KLF8 LAPTM4A LFNG LMNA LPAR3 LRPPRC LRRC26 LYPLA1 MAL2 MAN1C1 MANBAL MED24 METTL25B MMADHC MRPL13 MRPL33 MRPS23 MRPS25 MSL1 MUC19 NARS1 NDUFB4 NEDD4L NKX2-2 OCEL1 PABPC4 PAGR1 PAQR4 PCBP2 PCMTD1 PDCD6 PDCD6IP PDHB PEA15 PEX19 PEX2 PEX3 PEX6 PIGT PLA2G2A PNPO POLR2K PPM1B PPP1R10 PPP2R3A PRCC PRDX3 PRKCD PRODH PSCA PSME3 PTPRK PTPRS RAB18 RAB2A RAD21 RING1 RMDN1 RNF114 RNF24 RNFT1 RPL19 RPS27L RPS6KB1 RRM2B S1PR3 SAMD12 SBSPON SCGB1D2 SCGB2A1 SCGB2A2 SDR16C5 SEC11A SELENOM SEMA4A SERINC1 SEZ6L2 SIX1 SLC25A5 SLC29A1 SLC2A4RG SLC33A2 SLC4A7 SNRPD1 SPCS1 SRGAP1 SRPK3 STT3B SUB1 SYNE2 SYNGR2 TCEA1 TENT5B TMBIM6 TMEM14A TMEM14B TMEM33 TMEM59 TMX1 TNPO3 TNS4 TOR1AIP2 TP53 TP53INP1 TRAK1 TSPAN12 TSPYL1 TSTD1 TUBB TUSC2 TXNRD1 UBE2D4 UBE2E1 UBXN2B UFM1 UHMK1 UNC5A UQCRB USP32 UTP23 VAMP8 VKORC1 VMP1 VTA1 WASHC5 WBP2 WDFY1 YPEL2 YTHDF3 YWHAB YY1AP1 ZBTB18 ZDHHC3 ZFAND1 ZFP36L2 ZG16B ZRSR2

Column: 41467_2022_30573_MOESM3_ESM.xlsx-High_risk_Pure_vs_Not_Pure-CAMK2N1_high_SCGB2A1_low_3-4_progressor_genes_down
Caption: (DEGs). Taking the 53 genes with an Adj. P value < 0.00001, we used STRING**2**  Supplementary Data 2
Genes (361): A2M ABCD3 ABCG1 ABHD12 ACTB ACTG1 ADAM18 ADAM32 ADCY1 ADGRB2 ADRA2A AFF3 AGPAT5 AKR7A3 ALDH3B2 ALDH5A1 AMFR ANK1 ANKFN1 ANKRD46 ANO4 ANOS1 ANP32E ANTXR1 ANXA5 ANXA6 AP3M2 ARHGEF6 ARID5B ARMC1 ARPC5 ASH2L ASPNAT ATAD3C B4GALT5 BACE2 BAG1 BAG4 BARX2 BEX3 BMPR2 BSG BZW2 C16orf89 C1R C1orf198 C22orf39 C8orf34 CA8 CACNA1D CAMK2B CANX CAPZB CASK CAST CCDC170 CCDC57 CCDC91 CDKN1C CELSR2 CEP170 CGNL1 CHDH CHRNA6 CLDN23 CLIC1 COMT COPE CORO1C COX6C CPQ CPSF1 CRIM1 CST9 CST9L CYB5D2 CYB5R2 DCPH1 DDHD2 DDRGK1 DDX60L DENND5B DGAT1 DIO1 DOK7 DPYSL2 DST DUSP3 EBAG9 EEF1A2 EFNA1 EIF4EBP1 ELF3 ELOVL2 ENAH ERICH3 ERLIN2 F11R FAM110B FAM234B FAR1 FBP1 FGFR1 FLNA FNTA FRY FSIP1 FXYD5 FZD7 FZD8 GASK1B GATD3 GDAP1 GFRA1 GGACT GLDC GLI4 GOLGA7 GPAT4 GPR26 GPS1 GREB1 GRK3 GSN GSTO2 GSTP1 GTF3A H2AJ HEPACAM2 HGSNAT HLA-DRB5 HLA-E HOOK3 HOXA10 HS6ST1 HSH2D HYOU1 IKBKB IL17RB IL32 INPP5J INSM1 INSYN2A INTS13 IQANK1 IQGAP1 IRF6 ITGB4 ITPR1 JPH1 KAT6A KCNE4 KCNJ3 KCNJ8 KDM5B KIF13A KLF2 KLHL42 KRT7 KSR2 LAMP1 LETM2 LGALS3 LITAF LMO4 LPP LRRIQ3 LRRN2 LSM1 LXN LYPD6B MACC1 MAFB MAN2A2 MAP4K4 MAPT MCCC2 MCF2L MCL1 ME3 MED13L MGAT4A MGP MICOS10 MIDN MLPH MPZL1 MRPS26 MSI2 MSN MT1E MT1X MUC1 MYL9 MZB1 NAPA NAV3 NBN NCOA7 NDUFB9 NDUFC2 NDUFS8 NECTIN4 NEURL1 NFATC4 NFKBIZ NOG NOTCH3 NOVA1 NPNT NSD3 NUCB2 NXPH3 OAS3 OSMR P4HB PAM PAN2 PAX8 PCM1 PDCD4 PEBP1 PEG3 PERP PHGR1 PI15 PIGT PISD PKIB PLA2G6 PLOD2 PLPBP PLPP5 PNMA2 PODXL PPP1CB PPP1R13L PRAG1 PTDSS2 PTGFRN PTMA PTP4A2 PTPRK PXDC1 PYCARD PYROXD1 RAB11FIP1 RAB29 RAD21 RANBP9 RAP1GDS1 RASSF8 RBMS1 RBPMS RERG RGS22 RHBDD3 RHOBTB3 RHOH RMDN1 RMND1 RNF170 RNF43 RPN2 RPS6KA3 RSAD1 S100A11 SAMD13 SAT1 SDC2 SDF2L1 SEC11C SEMA3B SEMA5A SERP1 SERPINA5 SERPINI1 SEZ6L2 SGCG SGK3 SIAH2 SLC12A2 SLC17A9 SLC1A2 SLC1A4 SLC25A37 SLC27A2 SLC30A8 SLC33A2 SLC38A1 SLC39A6 SLC5A8 SLC6A4 SLITRK1 SMIM19 SMOC2 SND1 SOX9 SPCS2 SPECC1L SPEG SPINK4 SSR4 ST6GALNAC2 STAR STARD10 STUM SULT1A1 SYBU TACSTD2 TAGLN2 TAT TBC1D9 TCEAL9 TES TEX14 TFAP2A TFAP2B TFAP2C TFPI2 THRSP TIMP1 TMED3 TMEM25 TMEM26 TMPRSS6 TMSB10 TMSB4X TMT1A TNFRSF1A TPD52 TPM4 TSKU TSPAN3 TSPAN5 TST TTC36 TUBA1A TUBA3D TUBB2A TXNIP ULK2 UQCRB VANGL2 VCL VIM VPS13B WFS1 XBP1 XPNPEP3 ZBTB18 ZFP36L2 ZFTRAF1 ZFX ZFYVE16 ZHX1 ZMYND8 ZNF681 ZNF703 ZNF875 ZSWIM4

Column: 41467_2022_30573_MOESM3_ESM.xlsx-High_risk_Pure_vs_Not_Pure-all_patients_with_3-4_progressor_genes_down
Caption: (DEGs). Taking the 53 genes with an Adj. P value < 0.00001, we used STRING**2**  Supplementary Data 2
Genes (1072): A2M AAGAB ABAT ABCC5 ABCD3 ABCG1 ABHD12 ABI1 ABLIM1 ABLIM3 ACADS ACADSB ACOT2 ACSL4 ACSS1 ACSS3 ACTB ACTN1 ADAM15 ADAMTS15 ADAMTS2 ADAP1 ADCY1 ADCY6 ADGRB2 ADRA2A AEBP1 AFF3 AGPAT5 AGR2 AGR3 AK3 AKAP10 AKR7A2 AKR7A3 AKT2 AKT3 ALAD ALCAM ALDH3B2 ALDH5A1 ALDOA AMFR AMN1 ANK1 ANKFN1 ANKRD30B ANKRD40 ANKS1B ANOS1 ANP32E ANTKMT ANTXR1 ANXA1 ANXA5 ANXA6 ANXA9 AP3M2 APBB2 APMAP APP AQP11 AR ARFIP2 ARHGAP23 ARHGAP29 ARHGAP32 ARHGEF6 ARID5B ARL1 ARL4C ARMCX4 ARPC5 ARPP19 ARRB1 ASCC3 ASCL1 ASH2L ASPH ASPNAT ASS1 ASTN2 ATOSA ATP11C ATP13A2 ATP1A1 ATP2A3 ATP6AP1 ATP6V1G1 ATRNL1 ATXN2 ATXN7L3B B4GALT3 B4GALT5 B9D1 BACE2 BAG1 BAG4 BAHCC1 BAIAP2 BBOF1 BBS4 BCAM BCAS1 BCAS4 BCL2 BCL2L13 BEX2 BEX3 BFSP2 BICDL1 BLMH BLOC1S1 BMPR1B BOD1 BRD8 BROX BSG BTF3 BTG3 C12orf60 C16orf89 C17orf58 C1R C1S C1orf198 C1orf226 C20orf96 C2CD5 C3 C3orf52 C9orf152 CA12 CACNA1D CALD1 CAMK2B CAMK2N1 CAMSAP2 CANT1 CAPN2 CAPRIN2 CASC3 CASD1 CAV2 CAVIN1 CBR4 CBX4 CCDC117 CCDC126 CCDC170 CCDC183 CCDC24 CCDC34 CCDC40 CCDC57 CCDC71L CCDC74A CCDC80 CCN1 CCN2 CCND1 CCND2 CCNO CCNP CCT3 CCZ1B CD24 CD82 CDC73 CDH7 CDHR3 CDIPT CDK17 CDKN1C CDON CEBPB CELSR1 CEP170 CERS6 CFAP70 CFI CGN CGNL1 CHCHD5 CHD7 CHDH CHML CHPT1 CIAO3 CIPC CISD3 CITED2 CLDN23 CLGN CLSTN2 CMBL CNNM3 COASY COL18A1 COL1A1 COL1A2 COL27A1 COL6A1 COL9A2 COMMD3 COMT COP1 COPRS COPS9 COPZ1 COQ5 COQ7 CORO1C COX6A1 COX6C COXFA4L3 CP CPT1B CRACDL CREBL2 CRIM1 CRIP1 CRY1 CRYBB2 CST3 CST9 CST9L CX3CL1 CXXC5 CYB5D1 CYB5D2 CYP4B1 CYP4F22 CYP4V2 CYTH3 DCAF11 DCBLD2 DCPH1 DCTN4 DDHD2 DDRGK1 DDX27 DEGS1 DEGS2 DENND2B DENND2D DENND5B DEPP1 DGKE DHRS13 DHRS7 DHX58 DIO1 DNAJC1 DNAJC10 DNAJC12 DNAL1 DNALI1 DNASE1L2 DOC2A DOK7 DPYSL2 DPYSL3 DSC3 DST DUSP16 DYNC1H1 DYNLRB2 EBAG9 EBF4 ECI1 EEF2K EEIG1 EEIG2 EFHC1 EFNA1 EFNA5 EHD1 EIF4G3 ELAPOR2 ELF3 ELK4 ELN ELOVL2 ELOVL5 EMP1 ENAH ENHO ENO2 EPB41L5 EPHB3 EPHB6 EPM2AIP1 EPN3 EPOR ERGIC1 ERICH3 ERLIN2 ERP29 ESR1 ETS1 F11R F2R F7 FAAH FAM107B FAM110B FAM110C FAM120AOS FAM169A FAM171A1 FAM174A FAM174B FAM234B FAM241A FAM47E FAR1 FAT1 FBLL1 FBLN1 FBLN2 FBLN5 FBN2 FBP1 FBRS FBXL7 FBXO32 FBXO36 FBXO4 FBXO41 FCGRT FERMT2 FGFR1 FGFR1OP2 FGFR3 FLNA FLNB FLOT1 FMN1 FMO2 FNDC3B FNTA FOXA1 FOXC1 FOXN3 FRS2 FRY FSIP1 FSTL1 FUCA1 FXYD5 FYB2 FZD7 G6PC3 GABRE GALNT2 GAMT GATA3 GATC GATD3 GBP2 GDAP1 GDE1 GFER GFRA1 GGA2 GHRH GJA1 GLDC GLG1 GLMP GLS GLYATL2 GLYR1 GOLGA7 GPAT4 GPR161 GPR26 GPR83 GPRC5B GPX4 GPX8 GRAMD2B GREB1 GREB1L GRIA1 GRINA GRK3 GSN GSPT1 GSTO2 GUCD1 GUCY1A1 GUF1 H2AJ H2BC5 HACD3 HAGH HAPLN3 HAUS1 HDAC11 HDGF HDGFL3 HEBP1 HECTD2 HEG1 HEPACAM2 HES6 HEXIM1 HEXIM2 HGSNAT HID1 HINT2 HK2 HLA-DRB5 HLA-E HMGA1 HR HS6ST1 HSD17B2 HSDL2 HSH2D HSP90AA1 HSPA4 ICA1L ICAM1 IDNK IFI16 IFI35 IFT140 IFT46 IGDCC3 IGF1R IGFBP2 IKBKB IL17RB IL32 IL33 IL6ST IMPACT INPP5J INSYN2A INTS10 IPMK IQGAP1 IRF2BP2 IRF6 ISG15 ISG20L2 ISOC1 ITGB1 ITGB4 ITGB8 ITPR1 ITPR2 IVD JAK3 JMJD8 JUN KAT6A KATNIP KCNE4 KCNF1 KCNJ8 KCTD1 KCTD3 KCTD6 KCTD9 KDM4B KDM5B KIF12 KIF13A KIF16B KIF22 KIF5C KIFAP3 KISS1R KITLG KLF6 KLF7 KLHDC9 KLHL42 KRT18 KRT222 KRT7 KSR2 LAMA3 LAMC1 LARP4 LCMT1 LDLR LETM1 LETM2 LETMD1 LFNG LGALS3 LGR4 LIMCH1 LIN7A LINGO1 LMNA LMNTD2 LMX1B LOC102724023 LONRF2 LPCAT2 LPP LRBA LRP2 LRRC14 LSM1 LSM4 LTBP1 LY75 LYPD6 LYPD6B LYPLA1 MACC1 MAFB MAGED2 MAGEF1 MAN2B1 MAOB MAP1B MAP3K6 MAP4K4 MAP9 MAPK13 MAPT MBNL1 MBTPS1 MCCC2 MCF2L MCL1 MCRIP2 MDM2 MED13L MEGF6 MET METRN METTL26 MFGE8 MGAT4A MGP MICAL3 MICOS10 MIEN1 MIMS2 MISP MLPH MMP17 MOB1B MPPED2 MPZL1 MRAS MREG MRPL41 MRPS30 MRTFB MSI2 MSMB MSN MST1 MT1G MTCL1 MXRA5 MYB MYL5 MYL9 MYO5C MYO9B MZB1 MZT2A MZT2B N4BP3 NAA38 NAB1 NAMPT NAPA NAT1 NAV3 NCOA7 NDP NDRG2 NDUFAF6 NDUFS8 NECAB3 NECAP1 NECTIN2 NECTIN4 NEDD4L NEURL1 NFATC4 NFIX NFKBIZ NFU1 NHERF1 NHLRC4 NICOL1 NKAIN1 NLK NME3 NNMT NOS1AP NOTCH1 NOTCH3 NOVA1 NPAS1 NPC2 NPNT NRIP3 NSD3 NUCB2 NUCKS1 NUDT16L1 NXN NXPH1 NXPH3 OAS3 OLFM2 ORMDL3 OSMR P2RX4 P4HTM PABPC4 PADI2 PAGR1 PAIP2 PAM PAN2 PARD6B PATZ1 PAX8 PCBP2 PCDHB14 PCDHB16 PCDHB2 PCK2 PDE6B PDE8B PDGFRA PDK2 PDLIM3 PDPK1 PDZD2 PEAK1 PEBP1 PELI1 PFKP PGLYRP2 PGR PHF12 PHGR1 PHYHD1 PI15 PIEZO2 PIGQ PIGT PIK3CA PISD PKIB PLA2G12A PLA2G4F PLAGL1 PLBD1 PLCD4 PLCG2 PLEKHF2 PLEKHG1 PLIN5 PLPBP PLPP5 PLS3 PLXDC2 PMEPA1 PNPLA4 PNRC1 PNRC2 PODXL POLB POLI POLR2A POLR3E POLR3K POMGNT1 PPL PPM1A PPM1H PPP1CB PPP1R13L PPP1R14B PPP1R3C PRKAB1 PRKAR2B PRKD3 PRKX PRLR PRMT2 PRNP PROM1 PROS1 PRR15 PRRC2C PRRT3 PRSS23 PRXL2B PSMB2 PSMB4 PTDSS2 PTK7 PTMA PTMS PTP4A2 PTPMT1 PTPN13 PTPN14 PTPRQ PVALB PXDC1 PYM1 QDPR QKI QNG1 R3HDM2 RAB11FIP1 RAB11FIP3 RAB17 RAB29 RAB30 RAB31 RABEP1 RAD21 RALGPS1 RAMP1 RAMP3 RANBP9 RANGRF RAP1GAP RAP1GDS1 RAP2B RASAL2 RASEF RASSF8 RBM24 RBMS1 RBMS3 RBPMS RCAN1 REEP5 RELL1 RERG RESF1 RET RETREG1 RFK RGL1 RGMA RGS16 RGS22 RHOBTB3 RHOH RHPN1 RIC8B RIN2 RIPK4 RITA1 RLN2 RMDN1 RMND1 RND3 RNF145 RNF167 RNF170 RNF208 RNF24 RNF43 RO60 ROBO2 ROCK2 ROGDI RPH3AL RPL13 RPL39L RPS6KA3 RPS7 RSAD1 RSU1 RTN4RL1 RUNDC1 S100A1 S100A11 SACK1E SAMD12 SAT1 SCAMP2 SCOC SCPEP1 SCUBE1 SCUBE2 SDC1 SDCBP SDHB SEC22C SELENOI SELENOT SEMA3B SEMA3F SERP1 SERPINA5 SERPINA6 SERPINB6 SERPINE2 SERPING1 SERPINI1 SF3B3 SFMBT1 SFXN2 SGCE SGCG SGK3 SGPL1 SGPP1 SH3BGRL3 SH3GLB2 SIAH2 SIDT1 SIGIRR SIK3 SIN3A SIRT3 SLC18A2 SLC1A2 SLC1A4 SLC25A35 SLC25A37 SLC25A4 SLC25A45 SLC27A2 SLC27A4 SLC2A10 SLC30A8 SLC34A2 SLC35E3 SLC38A1 SLC39A6 SLC43A3 SLC44A1 SLC44A4 SLC5A8 SLC6A4 SLC7A4 SLC7A8 SLC9A1 SLFN13 SLPI SMAD3 SMCO3 SMCO4 SMIM19 SMIM22 SMOC2 SNAPC2 SNRNP25 SNRPE SNX10 SNX27 SOX12 SOX4 SOX5 SOX9 SPAG1 SPATA20 SPDEF SPECC1L SPEF2 SPINK4 SPOP SPR SRARP SRGAP1 SRI ST6GAL1 STAR STARD10 STC2 STEAP3 STK17A STK32B STMN3 STOX1 STX6 SULT1A1 SULT2B1 SUMO3 SURF1 SUSD3 SVIL SYBU SYS1 SYT9 SYTL2 SYTL4 TACSTD2 TAGLN TAGLN2 TAPT1 TARBP2 TAT TBC1D12 TBC1D30 TBC1D9 TBX3 TCEA3 TCEAL9 TCF3 TCF4 TCF7L1 TCTN1 TEAD2 TENT2 TES TESMIN TEX264 TFAP2A TFAP2B TFAP4 TFF3 TGFB2 TGFBR1 TGFBR2 THRA THRSP THSD4 TLCD3B TLCD5 TLE1 TLE3 TLE4 TLE5 TLE6 TM4SF1 TM7SF3 TMBIM6 TMC4 TMED7 TMEM101 TMEM106C TMEM116 TMEM139 TMEM141 TMEM160 TMEM176A TMEM219 TMEM229B TMEM25 TMEM26 TMEM263 TMPRSS6 TMSB10 TMSB4X TMT1A TNC TNFRSF21 TOX3 TP53BP2 TPBG TPD52 TPGS1 TPM2 TPRG1 TPSG1 TRABD2B TRIM45 TRIM66 TRIOBP TRIP6 TRMT10A TRMT9B TSHZ2 TSKU TSPAN1 TSPAN13 TSPAN3 TSPAN5 TSPOAP1 TST TTC36 TTC39C TTC6 TTC8 TUBA1A TUBAL3 TUBB3 TUBG2 TUSC1 TUSC2 TXNIP TXNL4A UBE2E2 UBE2F UBE2L6 UBFD1 UBXN10 UCN UGCG UGT2B15 ULK2 USP14 VANGL2 VAV3 VCAN VDAC3 VEZF1 VIM VIPR1 VPS13B VSIG10 VWA3A WASF2 WASHC3 WASHC5 WBP11 WDR26 WDR5B WFS1 WLS WNT3 WWP1 WWTR1 XAB2 XBP1 XPNPEP3 XTBD1 YBX1 YBX3 YIPF6 YPEL3 ZBTB18 ZBTB20 ZCRB1 ZDHHC4 ZFP36 ZFP36L2 ZFTRAF1 ZFX ZFYVE16 ZHX1 ZMAT3 ZMPSTE24 ZMYND10 ZMYND8 ZNF24 ZNF385A ZNF385B ZNF407 ZNF428 ZNF48 ZNF503 ZNF516 ZNF532 ZNF639 ZNF664 ZNF688 ZNF689 ZNF703 ZNF727 ZNF771 ZNF875 ZNF92 ZSWIM4 ZSWIM6 ZYX
